Gene lists read by software from the paper's tables and supplementary files (Rummagene). Names were converted to human gene symbols, whatever the organism studied; row order is not kept.

Genes (81): ABCB1 ABCB4 ABCG2 ACE ADRB1 ASIC1 ASIC3 BCL2 CHPF CLCN6 COG1 COL18A1 COMT CYP1A1 CYP1B1 CYP2B6 CYP2C18 CYP2J2 CYP2R1 CYP2S1 CYP2W1 CYP3A7 CYP3A7-CYP3A51P DPYD EFCAB5 ENOSF1 F5 FGA G6PD GPR68 HFE HLA-A HLA-C HLA-E HLA-F HNRNPA1 HNRNPA1L2 KCNK1 KDM1B LARS2 LECT2 MICA MICB MTHFD2 MTHFR MXD1 NAT1 NAT2 NLK NUDT15 OSBPL10 PPP2R2C PRICKLE1 PRKG1 PYM1 REP15 RUNX2 SEMA3A SFT2D1 SLC19A1 SLC22A25 SLCO1B1 SLCO1B3 SMG1 SMURF1 SULT1A1 SULT1A2 SULT1A3 THSD1 TMEM143 TPMT TRAK1 TRPV1 TRPV4 TXNRD2 TYMS UGT1A1 URI1 VKORC1 ZC2HC1C ZNF19
Column: 41419_2025_8394_MOESM1_ESM.docx-0-Supplementary_Table_1_The_genes_regulated_by_SOX4_and_STAT6_in_Hep3B_cells

Paper: PMC12858837
